Gene lists read by software from the paper's tables and supplementary files (Rummagene). Names were converted to human gene symbols, whatever the organism studied; row order is not kept.

Genes (17): TNNI3, TPM1, SCN5A, DSP, MYBPC3, KCNQ1, RYR2, KCNE1, PKP2, KCNH2, MYH7, ACTN2, TTN, LMNA, TNNT2, DSC2, DSG2
Column: jpm-14-00544.nxml-Table_2-Genes

Paper: PMC11122432
